Paper: PMC4959372
Source: Rummagene, which extracts columns of genes from supplementary tables. Genes are given as human symbols even where the study used another organism, and not in the table's order.

Column: 12864_2016_Article_2858.nxml--Unnamed_0
Caption: mechanisms the most commonly involved genes and their biomarker applications are listed in Table **21**  Genes and their biomarker applicationsABL1APCBCL2CDH1CDK4CHEK1JAK2KRASPIK3CATP53
Genes (22): GPX1, PRDX1, GPX3, TXN, SOD3, GPX5, GPX7, PRDX6, GPX4, SOD1, SOD2, PRDX4, PRDX2, SRXN1, PRDX3, GPX6, NOX5, NOX4, NOS2, GPX2, PRDX5, CAT

Column: 12864_2016_Article_2858.nxml--Gene_Symbol
Caption: mechanisms the most commonly involved genes and their biomarker applications are listed in Table **21**  Genes and their biomarker applicationsABL1APCBCL2CDH1CDK4CHEK1JAK2KRASPIK3CATP53
Genes (10): TP53, ABL1, KRAS, APC, CHEK1, PIK3CA, JAK2, BCL2, CDH1, CDK4
